Source: Rummagene, which extracts columns of genes from supplementary tables. Genes are given as human symbols even where the study used another organism, and not in the table's order.

Genes (7): ABCB1, CYP2C19, CYP2C8, CYP2C9, CYP4F2, POR, VKORC1
Column: v1.xml-Table_1-Gene

Paper: PMC4221483
